Paper: PMC11209514
Source: Rummagene, which extracts columns of genes from supplementary tables. Genes are given as human symbols even where the study used another organism, and not in the table's order.

Column: viruses-16-00950.nxml-Table_6-Cytokine_Chemokine; viruses-16-00950.nxml-Table_7-Cytokine_Chemokine
Genes (14): IL13, IL18, IL15, CCL3, IL10, IL6, IL5, CXCL11, CX3CL1, CCL20, CCL4, IL7, IL4, IL2
